Source: Rummagene, which extracts columns of genes from supplementary tables. Genes are given as human symbols even where the study used another organism, and not in the table's order.

Genes (5): CD40, RXRA, GAPDH, TBP, LBP
Column: mmc1.docx-3-Gene
Caption: Multimedia component 1

Paper: PMC10556040
